Paper: PMC12210742
Gene lists read by software from the paper's tables and supplementary files (Rummagene). Names were converted to human gene symbols, whatever the organism studied; row order is not kept.

Column: 13075_2025_3598_MOESM2_ESM.xlsx-Supplementary_Table-Gene
Genes (772): MAP2K4, CD46, PARP9, ZFAND3, DHRS13, OGFRL1, BIRC2, ASPRV1, NLRP12, ERGIC1, SH3BGRL2, SUPT20H, GBA1, JMJD1C, C3AR1, UBALD2, PGD, CASC3, TM6SF1, AGPAT1, LYVE1, CTDSPL, CA4, FRAT2, GRAMD2A, HIVEP1, NUP58, SLC19A1, GNAQ, TGM3, CHSY1, TST, ZNF746, MSL3, PHC2, INTS6, HMGCR, ANXA3, IER3, SOD2, IRAK3, APMAP, PIK3CB, CSF3R, PPP1R3D, HPCAL1, CTSA, S100A11, SIGLEC9, MEF2A, MAP4K4, H3C11, IMPA2, CYP4F2, ZNF185, CREB5, CABP5, ATG9A, PLA2G12A, TMCC3, GADD45A, CD82, RNF175, GSN, PROK2, PICALM, C9orf72, NCOA2, TET2, CEBPD, MTARC1, BCL3, CXCL5, ZBTB18, TUT7, CCNJL, SLC8A1, CCNA1, MBOAT1, TMEM33, RGL4, ABTB1, CA1, CREG1, SVIL, WDR26, MTMR6, ABHD5, LSMEM1, B3GNT2, MTMR3, KIAA0319, JUNB, B9D2, OXER1, HSDL2, PTPRC, ELL, EVI2A, CHMP5, LAMP2, MSRB3, KLHL2, AQP9, AQP10, CXCL1, HCK, NCF4, ZFYVE16, LGALSL, SLC43A2, ARG1, ATF6, ACAP2, WNK1, H4C8, RAB3D, FRAT1, OSCAR, TAOK1, H2BC21, CETP, KIF3C, COP1, H2BC5, BMX, RBM47, GPR141, IL1B, FAM91A1, GK, SLCO4C1, NIBAN1, TLR5, STX7, ASAP1, DDX6, DOCK5, KCNJ15, NEK7, SULT1B1, CLEC4E, TIMP2, SLC6A6, KRAS, ATOSB, BTNL8, C1orf226, CDH2, STK17B, ANTXR2, CHMP2A, LIN7A, RFX2, MAPK1, CAMP, SEMA4B, RAB24, ASPH, UBE2C, CBL, IGF1R, MCTP2, NFE2, ARFIP1, H2BC4, TREML2, DENND3, FOXC1, RELB, VMP1, ALOX5AP, MAP3K2, PLAUR, CUX1, MCTP1, CMTM2, CAV2, STOM, HAL, TBC1D14, MAP1LC3A, RRAGD, ARHGEF40, RALB, FCGR1A, GNG11, C3orf62, DYSF, RAB6B, ASF1B, SHKBP1, PFKFB4, MGLL, CCNDBP1, SERPINB10, MXD3, TMEM45B, BRAF, FBXL13, SMIM5, PDZD8, RRM2B, S100A12, MYL9, CCN3, CFAP161, GP9, ITPK1, CSRNP1, SLC15A4, F2RL1, ACOX1, MAN1A1, DNAAF11, LEPR, FOS, CASP4, MOSPD2, MKNK1, INKA2, CTNNAL1, ENDOD1, CANT1, KIFC1, BNIP3L, EVI2B, PIP4P2, ADAM10, ZNF467, HCAR3, SAMD14, TLR4, UBR2, TMSB15A, THBS1, ELL2, SOX1, SLC48A1, WASF3, LY96, MOB1A, RALBP1, SEMA4A, SEC14L1, HECW2, CXCL16, TMEM158, STXBP5, RTN3, TMEM140, CARD16, CTTN, CSTA, MAN2A2, CFAP44, LRRK2, PGM2, GP6, PDLIM7, SEC14L5, ALOX12, MCU, FPR1, OSBPL11, MYOT, KLF5, NOD2, BID, CDK14, RASSF2, DDIT3, UBAP1, PROS1, CYB5R4, MAK, OSBPL8, CAMK2G, TAGLN2, KIF1B, NAMPT, ANKRD31, TFDP1, GSK3B, SLC26A8, HIF1A, HIPK3, ANO6, FAM8A1, ITGB5, ABCC4, KIAA0825, XPO6, ALOX5, PIP5K1B, GABARAPL1, F11R, FAR2, AHCTF1, INHBB, CSF2RB, AGO4, TSPO2, GPAT3, RNF146, CPD, ARAP3, PCTP, MTHFS, TLR8, FBXL20, ENTPD1, ATXN1, QKI, HLX, CEACAM4, TSPAN2, PTPRJ, XRN2, CMTM5, RGS18, PLXNC1, RHAG, MAPK14, AGTPBP1, STEAP4, BMP2K, SCYL2, LMTK1, HSPA1A, TNFAIP6, FLOT2, ETS2, B4GALT5, CHIC2, CCDC9B, PHF21A, MMRN1, TMEM45A, TMEM184B, CUL4B, PANX2, MYADM, NLRC4, RILP, KBTBD7, LTB4R, OTX1, SORT1, IL1R1, RHCE, CD300A, GPR160, CD58, GP1BA, CMTM6, LMTK2, ELOVL7, HP, CARD6, ORM1, RAB37, PTGS2, CCNG2, LPGAT1, BASP1, COL9A3, NECAB2, GNAI3, GBE1, SKAP2, CDKN2D, USP32, H2BC12, CR1, SLF1, FFAR2, PEAR1, CCPG1, RAP1GAP, TSHZ3, FPR2, ARID3A, C19orf33, DTX3L, TOPORS, STRN, BEND2, NINJ1, NFIL3, SMIM3, TREML1, LILRA5, GET1, FBXL5, TMEM88, F13A1, CYSTM1, NDEL1, AIM2, CEACAM1, TGFA, SIRPA, H2AC7, PLPPR2, NACC2, P2RY13, NOTCH2, MGAM, ZNF350, SRPK1, BLTP3B, FHDC1, SLC37A3, SRGN, IFNAR1, TRIB1, G6PD, CCDC126, RPGR, SNX13, MEGF9, FBXO38, SSH2, REPS2, LPCAT2, IL6R, FCGR2A, TLR2, B3GNT5, NPL, LILRA6, VNN1, ELAPOR1, ALPL, CXCR2, IP6K1, MAP2K3, CLEC1B, DPEP3, PPBP, TFEB, TECPR2, SLC11A1, PYGL, H2BC6, CCDC17, ADAM8, DSC2, ADGRE2, KIF13A, WIPI1, LRRC25, LIMK2, GPR27, NRGN, ACSL1, IFNGR1, EHD1, LCN2, KRT23, STX3, ABCA7, SLPI, PPP4R1, CD9, IGF2R, PCNX1, SLC24A3, NCOA1, SLK, OPLAH, MICAL2, ANKRD9, FKBP1A, PPP3CA, ITGB3, TREM1, CYRIA, TLE3, ARRB2, RFX3, TDRD9, PPID, TLN1, NADK, IL1RN, STX11, TLR6, CD151, BEST1, EGLN1, SPX, C1RL, PRMT2IP, BCL10, AKIRIN2, NTNG2, ROPN1L, PELI1, ITGA2B, ATP6V1C1, MMP9, APBB1IP, ADGRE5, HORMAD1, CDKN1A, ERV3-1, GYG1, E2F3, KCNJ2, USP10, C5AR1, LRIF1, KATNBL1, UBE2W, SLC40A1, MXD1, SIRPD, ECE1, RNF24, SMCHD1, CFAP58, FAM53C, PNPLA2, PF4V1, TMED8, IL1RAP, IVNS1ABP, AVIL, PLXDC2, KAZN, DAPK2, UBTD1, MYBPC3, TCN1, EIF4E3, AKAP10, VEPH1, EXOC6, BCL6, MAPK3, EPAS1, ALAS2, ABHD2, GAB2, GNG10, PPP2R5B, RNF141, ITPRID2, CPQ, GLDN, TLR1, EGF, PXK, PLAAT1, C1orf116, DUSP1, ATP6V0D1, IRS2, SLC22A4, RAB11FIP1, FLOT1, MCEMP1, ZBTB34, MME, AKAP19, PADI4, CNTNAP3, SELP, FAXDC2, HSPA6, SPAG9, RMND5A, XKR8, VCL, SLC2A3, RHD, YOD1, ST3GAL4, MAP1B, DGAT2, GAB4, BTBD10, LBR, IGSF6, TNFRSF10C, FOLR3, OSBPL1A, HYCC2, LPIN2, IMPDH1, QPCT, MBOAT7, ZNF438, PPP3R1, MPZL2, ADGRG3, STAM2, GPCPD1, IL1R2, SLC25A44, SERPINA1, GFI1B, STK38L, CYP4F3, TNFSF14, CEACAM6, DNAJC3, ABCG1, TMEM120A, SUCNR1, SLC45A4, KDM6B, CHST15, LRG1, TXN, CTBS, TOM1, SNX10, MARCKS, OSGIN2, HIP1, RUBCNL, TRPM6, AGFG1, RIT1, SOS2, STAT5B, REM2, VNN2, NARF, TFPI, UBN1, ZNF281, ARID4A, PDK3, ABLIM3, SLC49A4, SBF2, SIGLEC5, ADGRE3, PGLYRP1, GUCY1B1, INSC, WLS, ZRANB1, RBPMS2, CDA, RBPJ, RB1CC1, CEBPB, REV3L, NHSL2, MMP25, KREMEN1, ADM, C5AR2, LTF, B3GNT8, STAT3, NLRX1, SCGB1C1, SPOPL, SORL1, ABCA1, SPAST, ST8SIA4, MPZL1, APAF1, PTGS1, PACSIN2, RNF149, LYST, ARRDC3, PILRA, ZDHHC18, GCM1, NEDD9, CTSG, SIPA1L2, BST1, ABHD3, IL10RB, VASP, ESAM, NLGN3, FNIP1, CBS, PHF20L1, RSPH14, LMNB1, OSM, IRAG1, TSEN34, TXNRD1, SHOC2, FAS, PISD, CHMP1B, SLC9D1, ERO1A, MMP8, NUMB, SIRPB1, P2RY12, TMLHE, CXCR1, MSRA, MSRB2, DOK4, F5, OLR1, HAPSTR1, PFKFB3, ALPK1, PRKCD, MPP1, LILRA2, STK3, CDC42EP2, PIM3, SDCBP, HPSE, NSUN7, PTPN12, PLB1, SGMS1, CEACAM3, ZNF200, DPH3, BPI, ARL4A, KLHDC8B, RNF11, RARA, ITPRIP, LILRA1, CPEB2, NDUFAF3, SLC22A15, EPHB4, IFRD1, SIAH2, USB1, PELI2, SLCO3A1, FCGR3A, RP2, IKBIP, KRT79, ACTN1, PI3, RNF144B, MANSC1, DRAM1, KIAA0232, PDE5A, TBL1X, CDC42EP3, TMCC2, H2AC18, SH3GLB1, RNF13, CKAP4, PPP1R3B, HEMGN, CCR1, WDFY3, ULK1, PLSCR1, PPM1A
